Paper: PMC13667958
Gene lists read by software from the paper's tables and supplementary files (Rummagene). Names were converted to human gene symbols, whatever the organism studied; row order is not kept.

Column: v1.xml-Table_2-Gene
Genes (10): NOTCH2, PBRM1, EPHB1, BRCA1, ARID1A, TDG, CDKN1A, ABL1, NF2, ROS1
